Gene lists read by software from the paper's tables and supplementary files (Rummagene). Names were converted to human gene symbols, whatever the organism studied; row order is not kept.

Genes (7): ACE2, CASP1, CASP9, GSDMD, IL18, NOX4, TLR4
Column: ijms-23-13033.nxml--Marker
Caption: well as their significance and which group showed a higher expression are described in **Table 2**  Results of statistical analysis and immunohistochemical analysis. Column 1 shows the staining analyzed, Column 2 shows the COVID-19 group versus H1N1 comparison, and Column 3 shows the COVID-19 versus CONTROL comparison. Paired marker expression comparison. Arrows pointing upwards indicate augmented expressionACE2TLR4NLRP-3/NALPIL-1βIL-18NF-κBASCCASP1CASP9GSDMDNOX4TNF-α

Paper: PMC9659061
